Paper: PMC7428044
Source: Rummagene, which extracts columns of genes from supplementary tables. Genes are given as human symbols even where the study used another organism, and not in the table's order.

Column: 41467_2020_17917_MOESM8_ESM.xlsx-5-Unnamed_10
Caption: changes as well as loss of heterozygosity throughout the genome (Fig. 2, Supplementary Data **5**)  Supplementary Data 5
Genes (7): CCND1, ERBB2, MYC, NOTCH1, NOTCH3, SDHC, TSC2

Column: 41467_2020_17917_MOESM6_ESM.xlsx-3-Unnamed_3
Caption: well as the entire coding regions of 15 well-characterized pancreatic driver genes (Supplementary Data **3**)  Supplementary Data 3
Genes (703): AACS, ABCA3, ABCC9, ABCD1, ABCG2, ABR, ACACA, ACAN, ACKR3, ACOT11, ADAMTS12, ADAMTS19, ADAMTS2, ADAMTS5, ADCY9, ADCYAP1, ADGRB1, ADGRB2, ADGRF4, AFF3, AGTPBP1, AHNAK, AKAP11, ALK, ALPK1, AMER1, AMOTL1, ANGPTL4, ANK1, ANKIB1, ANKRD12, ANKRD17, ANKRD63, ANO9, ANXA1, AP1G1, APBA2, APC, APPL2, APRT, ARAP3, ARHGAP12, ARHGAP32, ARHGAP45, ARHGAP6, ARHGEF4, ARRB2, ARSG, ARSL, ASPSCR1, ASTN1, ASXL3, ATM, ATP1A2, ATP2B3, ATP5PO, ATRNL1, ATRX, BAG2, BCLAF1, BDP1, BEND2, BEX5, BIRC6, BNIP2, BPIFB2, BPTF, BRAF, BRD3, BRF2, BRINP3, BSN, BTK, C1orf74, C20orf96, CABP1, CACNA1A, CACNA1S, CACNG1, CACNG2, CAGE1, CALR, CARMIL1, CASS4, CATSPER1, CBX2, CCDC13, CCDC166, CCDC33, CCDC39, CCL16, CCNE1, CD164L2, CD1E, CD2BP2, CD68, CD72, CD80, CDKN2A, CEP164, CEP170B, CEP72, CFAP100, CFAP107, CFAP46, CHD5, CHERP, CHKA, CHMP1A, CHST14, CHST2, CHST3, CHST7, CHSY3, CIAO1, CLDN18, CLDN9, CLSTN2, CLTCL1, CLUH, CNTN1, CNTN5, COG2, COL12A1, COL18A1, COL22A1, COL4A4, COL5A1, COL6A2, COLQ, CORT, CPSF1, CPT1C, CRACD, CRISPLD1, CRYM, CSF3R, CSMD1, CSNK1D, CTDP1, CTNNA2, CTNNB1, CUBN, CUZD1, CYLC2, CYP3A5, CYP4F12, CYTH2, CYYR1, D2HGDH, DAZAP2, DBX2, DCAF12L1, DCAF12L2, DDR2, DEPDC5, DHDDS, DIAPH2, DIP2A, DISP3, DLG2, DLG5, DLGAP2, DLGAP4, DNAH14, DNAH3, DNAH5, DNAH9, DNAJC7, DNER, DNMT1, DOCK6, DOK3, DOT1L, DPP3, DSCAML1, DUXA, DYM, DYNC1H1, EGFLAM, EGFR, EIF2S3B, EIF3B, ELFN2, ELOA2, ELOVL2, ELOVL5, EMILIN3, EN2, ENDOV, ENPP5, EPB42, EPHA10, EPHB4, ERAS, ERBB4, ERC2, ERCC5, EVX1, FAAP100, FAM120B, FAM174C, FAM53C, FBXO24, FBXO30, FBXO46, FCHO1, FER1L5, FGF16, FGF3, FGFR3, FLNA, FLNC, FLT4, FRMPD4, FSTL5, G6PC1, GAL3ST2, GAL3ST3, GALE, GALNT14, GARIN5B, GAS2L2, GCN1, GLI3, GLI4, GNAS, GNE, GORASP2, GPER1, GPR137C, GPR32, GPR37, GPR50, GPR6, GPR85, GRIA1, GRIN1, GRIN2A, GRIN2B, GSPT2, GTF2IRD1, GUCY1A2, H2BC9, HAX1, HCK, HCN4, HECTD4, HECW1, HEYL, HHLA1, HIVEP1, HJURP, HOXB1, HTR3D, HTR5A, HTR7, HTT, IDH3G, IFNGR1, IFT172, IGFN1, IKBKB, INF2, INTS1, IQSEC3, ISLR2, ITGA1, ITGB3, ITK, ITPKA, ITPR1, JADE2, JAG2, JMJD7-PLA2G4B, JRKL, KALRN, KANSL1L, KCNA5, KCNB1, KCNJ6, KCNK10, KCNMB1, KCNN1, KCNQ3, KCP, KCTD19, KDM2A, KDM3B, KDM6A, KEAP1, KERA, KIAA0319, KIF13B, KIF1A, KIF1B, KIF2B, KLHDC4, KLHL22, KLK10, KMT2A, KMT2E, KRAS, KRI1, KRT35, KSR1, L3MBTL4, LAIR1, LAMA1, LAMB3, LAMC3, LARP4, LCTL, LDLRAP1, LHFPL1, LRFN1, LRFN5, LRP1B, LRP2, LRRC32, LRRC4B, LRRC8D, LRTM2, LTBP4, LTBR, LY75-CD302, LYZ, MAB21L1, MAD1L1, MAGEB18, MAN2B1, MAP2K2, MAP2K4, MAP3K10, MAP3K6, MAP7D2, MBP, MC2R, MCM10, MDH1B, MED12, MED15, MEIS2, METAP1D, MEX3B, MMAA, MMEL1, MMP16, MN1, MNT, MOV10L1, MOXD1, MPP4, MRPS22, MS4A1, MTX1, MUC13, MUC16, MYBPC2, MYH3, MYH7, MYL4, MYLK, MYLK3, MYMK, MYO16, MYO3A, MYO6, MYOM3, MYORG, NADSYN1, NBEA, NBPF8, NDST2, NDUFAF6, NEU2, NF1, NID1, NID2, NIPSNAP2, NKAPL, NKX2-4, NOBOX, NOM1, NOS1, NOTUM, NPAS1, NPAS2, NPR1, NR6A1, NRCAM, NRG1, NRXN1, NRXN2, NSDHL, NTNG1, NTNG2, NUP98, NWD2, NXF3, OBSCN, OLIG2, OPN3, OPRL1, OR10S1, OR14A2, OR14C36, OR2AJ1, OR4X2, OR51F2, OR51G1, OR56A1, OR5D16, OR6B3, OR6N1, OR6N2, OR8D1, OR8I2, OR9Q1, OTC, OTOF, PABPN1L, PACS1, PAK1, PANK4, PAPOLB, PAQR9, PAX1, PCDH15, PCDH8, PCDHA10, PCDHA4, PCDHA9, PCDHGA6, PCDHGB2, PCDHGB6, PCNX3, PDE4A, PDPN, PDZD2, PDZD4, PEG3, PFAS, PGAP1, PGAP2, PGAP4, PHACTR2, PHB1, PHC1, PHF21B, PIEZO2, PIK3CA, PIK3CG, PJA1, PKD1L1, PKD1L3, PLEC, PLEKHA6, PLEKHF1, PLOD1, PLSCR4, PLXNA3, PNLIPRP1, PODXL2, POLG2, POLR3A, PPEF1, PPL, PPM1E, PPP1R1A, PPP6R2, PRDM13, PRDM5, PRLR, PRPF6, PRSS55, PRSS57, PTAR1, PTEN, PTPN23, PTPN4, PTPRC, PTPRF, PTPRS, PTPRT, PWWP3B, PXDNL, PYHIN1, QRICH2, RABL6, RAG1, RANBP9, RASGRP4, RAVER1, RBP1, RDH16, RDH8, REC8, RECQL5, RGS3, RGS7, RGS7BP, RGS9BP, RHAG, RHOA, RIMS1, RNF43, RNPEPL1, ROBO2, ROR2, RP1L1, RUNDC3A, RYR2, S100A16, SALL3, SAMD7, SBNO1, SBNO2, SCAF8, SCN11A, SCN1A, SCNN1A, SCRIB, SCRT2, SCTR, SEC14L5, SEMA3F, SEMA4C, SEMA4F, SEMA7A, SEPTIN4, SERPING1, SETD2, SGIP1, SH2D5, SH3RF1, SHOC1, SIGLEC1, SIM1, SLC12A2, SLC15A1, SLC1A7, SLC22A7, SLC24A1, SLC25A27, SLC26A3, SLC27A4, SLC2A8, SLC36A3, SLC44A2, SLC4A7, SLC5A4, SLC6A16, SLC6A18, SLC7A1, SLC7A10, SLC9A5, SLCO1C1, SLCO4A1, SLFNL1, SLITRK4, SMAD4, SMAD6, SMARCAL1, SMG9, SNX20, SPATA31G1, SPDYA, SPG7, SPHKAP, SPMAP1, SPPL2B, SPTAN1, SPTB, SPTLC3, SRP19, SSH3, SSTR1, ST3GAL4, ST6GAL2, STAM, STK11, SUN1, SUPT16H, SUPT6H, SVEP1, SYCE1, SYT1, TACC2, TAS2R38, TAS2R40, TBX5, TCERG1L, TCHH, TCL1B, TDRP, TEAD3, TECRL, TEKTL1, TENM2, TENM4, TERT, TET1, TET2, TEX15, TFAP2D, TG, TGFBR2, THADA, THSD4, THUMPD3, TIMM29, TLCD2, TLL2, TLR7, TM9SF4, TMEM232, TMEM63C, TMEM92, TMT1A, TNFRSF25, TNMD, TNN, TNPO3, TNRC18, TNRC6A, TNS1, TP53, TPO, TRAPPC12, TRIM42, TRIM44, TRPC4, TRPC5, TRPM6, TSPAN17, TTBK1, TTC39A, TTLL5, TTLL9, TTN, TTYH3, TUT7, TWIST1, UBR4, UGT2A1, UGT3A2, ULK2, UNC13A, UNC13C, UPF3B, UPP2, USP20, USP21, USP34, USP38, UTRN, VAT1L, VGLL1, VIL1, VPS13B, VRK3, VSX2, VWCE, WAC, WBP2, WDFY4, WDR18, WIPF1, WNK3, XPNPEP2, XPO5, YARS1, ZBED3, ZBED4, ZBED8, ZBTB10, ZBTB20, ZCCHC14, ZDHHC24, ZDHHC5, ZFHX3, ZFHX4, ZFP37, ZFP42, ZMYND15, ZNF2, ZNF225, ZNF354C, ZNF423, ZNF521, ZNF536, ZNF552, ZNF589, ZNF598, ZNF699, ZNF775, ZNF784, ZNF787, ZNF831, ZPBP2, ZSCAN29, ZXDB

Column: 41467_2020_17917_MOESM7_ESM.xlsx-4-Unnamed_2
Caption: subclonal alterations in samples with low neoplastic purity (see “Methods”) (Fig. 1, Supplementary Data **4**)  Supplementary Data 4
Genes (1233): AACS, AARS2, ABCA1, ABCA2, ABCA3, ABCC10, ABCC5, ABCC9, ABCD4, ABR, ACACA, ACAN, ACKR1, ACKR3, ACOT11, ACP2, ACTN1, ACVR1B, ADA, ADAD2, ADAMTS12, ADAMTS19, ADAMTS2, ADAMTS5, ADAMTSL3, ADAMTSL5, ADAT3, ADCYAP1, ADD2, ADGRB1, ADGRB2, ADGRF4, ADGRG7, ADGRL3, ADGRV1, ADI1, ADIG, ADRA2C, AFF3, AFG2B, AGAP2, AGO2, AGTPBP1, AHNAK, AHSA1, AIM2, AJAP1, AKAP11, AKR1D1, ALAS1, ALDH3B2, ALK, ALMS1, ALPK1, ALPK2, AMER1, ANAPC15, ANGPTL4, ANK1, ANKIB1, ANKRD12, ANKRD17, ANKRD28, ANKRD66, ANKS4B, ANO10, ANO9, AP1G1, AP1G2, APBA1, APBB1, APC, APOB, APOBEC3B, APPL2, APRT, ARAP3, ARF5, ARHGAP12, ARHGAP32, ARHGAP4, ARHGAP6, ARHGEF4, ARHGEF40, ARSL, ART4, ARX, ASAH1, ASCL2, ASPM, ASPSCR1, ASTN1, ASXL3, ATF2, ATF7IP, ATM, ATP1A2, ATP1A3, ATP2B2, ATP2B3, ATRNL1, ATRX, ATXN7, AUTS2, AXIN1, B4GALNT4, BACH2, BAG2, BCLAF1, BDP1, BEAN1, BEND2, BEND4, BIRC6, BLTP2, BNC2, BNIP2, BOD1L1, BOD1L2, BPIFA2, BPIFB2, BPTF, BRD3, BRF2, BRINP3, BRME1, BSN, BTK, BTRC, C10orf120, C16orf78, C1orf174, C1orf74, C20orf96, C6orf118, C6orf132, C6orf15, CACNA1A, CACNA1B, CACNA1E, CACNA1S, CACNG1, CACNG2, CACNG5, CACTIN, CADPS2, CALR, CAPN12, CAPN14, CAPZB, CARD11, CARMIL1, CASP12, CASP4, CASS4, CASZ1, CATSPER1, CATSPERQ, CAV1, CBLN4, CBX2, CCDC13, CCDC159, CCDC166, CCDC180, CCDC33, CCDC34, CCDC39, CCDC57, CCDC87, CCK, CCKBR, CCL16, CCNE1, CCT8L2, CD109, CD164L2, CD1E, CD2BP2, CD68, CD72, CDC42BPA, CDH20, CDH3, CDH6, CDH9, CDHR1, CDKN2A, CDKN2B, CDSN, CEACAM8, CEL, CELF2, CELSR2, CEP164, CEP170B, CEP350, CEP72, CERS6, CFAP107, CFAP46, CFAP91, CFP, CGREF1, CHD4, CHD6, CHERP, CHGB, CHMP1A, CHMP4C, CHRM3, CHRNB2, CHRNB3, CHST14, CHST2, CHST7, CHST8, CHSY3, CIAO1, CIC, CKAP5, CLCA1, CLDN18, CLDN9, CLEC11A, CLPTM1L, CLSTN2, CLUH, CMYA5, CNTN3, CNTN4, CNTN5, CNTROB, COBL, COL12A1, COL17A1, COL18A1, COL22A1, COL4A4, COL5A1, COL6A2, COL9A1, COL9A3, COLQ, COX10, CP, CPA1, CPT1C, CPT2, CRACD, CRELD1, CRISPLD1, CRNKL1, CSK, CSMD1, CSNK1D, CSNK1G2, CTDP1, CTNNA2, CTNNA3, CTNNB1, CTNND1, CUBN, CWC27, CX3CL1, CYFIP1, CYFIP2, CYLC1, CYLC2, CYP11B1, CYP46A1, CYP7B1, CYYR1, D2HGDH, DAB1, DACT1, DAZAP2, DBX2, DCAF4L2, DCHS2, DCLK1, DCSTAMP, DDR2, DGAT2, DHCR7, DHDDS, DIAPH1, DIAPH2, DIMT1, DIP2A, DIP2B, DISP3, DLG5, DLGAP2, DLGAP3, DLGAP4, DLL4, DMD, DMPK, DMRT2, DMXL1, DNAAF1, DNAH14, DNAH17, DNAH2, DNAH3, DNAH5, DNAH9, DNAJC5B, DNAJC7, DNASE1L3, DNER, DNMT1, DOCK6, DOCK7, DOCK8, DOK3, DOT1L, DPP3, DRP2, DSCAML1, DUSP1, DUSP16, DUXA, DYNC1H1, DYNC1I2, DYNC2I2, DYSF, E2F6, EBNA1BP2, ECM1, EDRF1, EEFSEC, EFCAB5, EGFLAM, EGFR, EHBP1, EIF2AK1, EIF3B, ELF4, ELOVL2, ELOVL5, EME2, EN2, ENDOV, ENPP5, EOMES, EPAS1, EPB42, EPHA5, EPHB2, EPHB4, ERAS, ERBB4, ERC2, ERCC5, ETNK1, EVC2, EVX1, EYA4, FAAP100, FAM110B, FAM120B, FAM174C, FAM47A, FAM47B, FAM53C, FAN1, FANCM, FAT1, FAT2, FAT3, FAT4, FBXO24, FBXO30, FBXO46, FCGBP, FCGR3B, FCHO1, FCMR, FCN2, FER1L5, FGF16, FGF3, FHOD1, FKBP14, FLNA, FLVCR1, FOXN4, FOXO4, FOXP1, FRK, FRMPD4, FRYL, FSTL4, GAA, GABBR2, GABRA5, GAL3ST2, GALE, GALNT14, GALNT17, GANC, GARIN5B, GAS2L2, GCK, GCN1, GDF6, GET4, GFI1, GGNBP2, GHR, GJA5, GLI3, GLI4, GLIPR2, GLIS1, GNAS, GNB1, GNE, GOLGB1, GON4L, GOPC, GORASP2, GPAT4, GPATCH3, GPER1, GPHN, GPLD1, GPR108, GPR137C, GPR149, GPR176, GPR32, GPR37, GPR50, GPR85, GPRIN1, GPRIN3, GPT, GRAMD4, GREB1, GREM1, GREM2, GRIA1, GRID1, GRIN2A, GRIN2D, GRK7, GRM5, GRM8, GSDME, GSPT2, GSTM5, GTF2IRD1, GUCY1A2, H4C5, HAUS7, HAVCR2, HAX1, HCAR3, HCN4, HEATR5B, HECTD2, HECW1, HECW2, HERC2, HEYL, HHIP, HHLA1, HID1, HIVEP2, HJURP, HLA-DOA, HOXC10, HOXD11, HRC, HS3ST4, HS6ST2, HSD17B10, HSPG2, HTR3D, HTR5A, HTR7, HTT, HUWE1, HYDIN, IFNGR1, IFT122, IFT172, IGFN1, IMPDH1, INF2, INHBA, INPP4B, INPP5A, INPP5J, INTS1, IPO13, IQSEC3, IRAK1, IRF2BP1, ISLR2, ITGA1, ITGA7, ITGAV, ITGB1, ITGB3, ITIH2, ITK, ITPKA, ITPR1, ITPRIPL2, ITSN2, IZUMO1, JADE2, JAK2, JAK3, JAKMIP3, JRKL, KALRN, KCNA3, KCNA5, KCNB1, KCNG1, KCNG3, KCNJ15, KCNJ6, KCNK10, KCNMB1, KCNN1, KCNN4, KCNQ3, KCNQ4, KCNS1, KCNV1, KCP, KCTD8, KDM4B, KEAP1, KERA, KIAA0319, KIAA0586, KIAA1217, KIF1A, KIF1B, KIF20B, KIF26B, KIF2B, KIFC3, KLF4, KLHL1, KLHL22, KMT2A, KMT2B, KMT2D, KMT2E, KPNA5, KRAS, KRI1, KRT38, KSR2, L3MBTL4, LAMA1, LAMB2, LAMB3, LAMC3, LANCL3, LARP1, LARP4, LARS2, LDLRAP1, LETM1, LHFPL7, LHX3, LIMK1, LITAF, LOXHD1, LOXL2, LPO, LRFN1, LRFN5, LRP1B, LRP2, LRRC14B, LRRC24, LRRC32, LRRC4B, LRRC53, LRRC8C, LRRC8D, LRRIQ4, LRTM2, LTBP4, LTBR, LY6G5B, LY86, LYST, LYZ, M6PR, MAB21L1, MACF1, MAD1L1, MAFG, MAGEB18, MAGED1, MAGEE1, MAGEL2, MANSC4, MAP2K2, MAP2K3, MAP3K21, MAP4, MAP4K2, MAP7D2, MAPK4, MARK1, MARK2, MARS2, MARVELD3, MATN2, MBD6, MC2R, MC3R, MCF2, MCM10, MDH1B, MED12, MED29, MED4, MEF2C, MEIS2, MEN1, METAP2, MEX3B, MEX3D, MFGE8, MICAL2, MIER2, MIGA2, MINK1, MIXL1, MKI67, MLH3, MMEL1, MMP16, MMP26, MMRN1, MN1, MNAT1, MOGAT3, MOV10L1, MOXD1, MPDZ, MPP4, MROH2A, MROH7, MRPL9, MS4A1, MS4A4A, MTCL3, MTPAP, MTR, MTX1, MUC12, MUC13, MUC16, MUC19, MUC3A, MUC6, MXRA7, MYH3, MYH6, MYH7, MYH8, MYL4, MYLK, MYLK3, MYMK, MYO10, MYO15A, MYO16, MYO1H, MYO3A, MYOF, MYOM3, MYORG, MYT1L, NADSYN1, NAPSA, NAT10, NCAN, NCLN, NDUFAF6, NEUROD6, NEUROG1, NF1, NFRKB, NIBAN3, NID1, NID2, NIPSNAP2, NKD2, NLRP8, NMBR, NNMT, NOBOX, NOM1, NOP2, NOS1, NOSIP, NOTCH1, NOTCH4, NOTUM, NPAS2, NPR1, NPY2R, NR0B1, NR2F2, NR6A1, NRF1, NRG1, NRG2, NRXN1, NRXN2, NRXN3, NSDHL, NTM, NTNG1, NTNG2, NUP98, NWD2, NXF3, NXPE1, OBSCN, OGFRL1, OLFM1, OLFM3, OPN3, OPRK1, OPRL1, OR10A2, OR10J1, OR14A2, OR1D5, OR2AJ1, OR2G3, OR2G6, OR4C3, OR4D5, OR4X2, OR52D1, OR56A1, OR5AR1, OR5D16, OR6N1, OR6N2, OR6Q1, OR6Y1, OR8D2, OR8I2, OR8S1, OTC, P3H1, PABPC1, PABPC4L, PABPN1L, PACS1, PAM, PANK4, PAPLN, PARD3B, PARP3, PASD1, PATL2, PAX1, PAXIP1, PCARE, PCDHA13, PCDHA9, PCDHB6, PCDHGB3, PCED1A, PCED1B, PCF11, PCLO, PCM1, PCNX2, PCNX3, PCSK4, PDE1B, PDE4A, PDE4B, PDE4DIP, PDE9A, PDGFB, PDGFRA, PDZD2, PDZD4, PER1, PER2, PFAS, PGAP1, PGAP2, PGAP4, PHACTR2, PHB1, PHC1, PHEX, PHF2, PHF21B, PHOSPHO1, PID1, PIEZO2, PIGO, PIK3CA, PIK3CG, PJA1, PLA2G15, PLA2G5, PLCB2, PLD5, PLEC, PLEKHA5, PLEKHA6, PLEKHF1, PLEKHG2, PLK1, PLOD1, PLPPR3, PLSCR4, PLVAP, PLXNB2, PLXNB3, PNLIPRP1, PNLIPRP2, PODXL2, POLG2, POLR3B, POM121L12, POMGNT2, POU3F2, PPARGC1B, PPEF1, PPFIA2, PPFIBP2, PPM1E, PPP1CB, PPP1R26, PPP1R36, PPP1R3C, PPP1R9A, PPP2R1A, PPP2R2D, PPP3R2, PPP4C, PQBP1, PRDM13, PREX1, PRICKLE2, PRKAR1A, PRLR, PRMT5, PROM2, PRPF38B, PRPF6, PRPF8, PRR23A, PRRC2C, PRRT3, PRSS53, PRSS55, PRSS56, PRSS57, PRX, PSKH2, PSMD8, PSME4, PTAR1, PTPRE, PTPRF, PTPRS, PTPRT, PTPRZ1, PTX4, PUM3, PWWP3B, PXDN, PXDNL, PYHIN1, QRICH2, RAB2A, RAB42, RABL6, RAC1, RAC3, RAG1, RALGAPB, RASGRF1, RASGRP4, RAVER1, RBFOX1, RBM10, RBM33, RBMXL3, RBP1, REC8, REPIN1, RET, RFTN2, RGS20, RGS7, RGS7BP, RHAG, RHBDL2, RHOA, RIMBP2, RIMS1, RNF222, RNF43, RNPEPL1, ROBO2, ROCK2, ROR2, RORA, RP1L1, RPS6KB2, RSF1, RTL5, RTN1, RUNDC3A, RYR1, RYR2, RYR3, S100A16, SALL3, SAMD7, SBNO1, SCAF8, SCARF1, SCN10A, SCN11A, SCN1A, SCN3A, SCN5A, SCN8A, SCNN1A, SCP2, SCRN2, SCRT2, SCTR, SDK1, SEC14L5, SEMA4B, SEMA4C, SEMA6A, SEMA6B, SEMA6C, SEMA7A, SEPTIN4, SERINC4, SERPINE1, SERPING1, SETD2, SF3B1, SFTPC, SH2D3A, SH2D5, SH3RF1, SHANK3, SHOC1, SI, SIGLEC1, SIGLEC6, SIM1, SKOR2, SLAMF6, SLC12A2, SLC15A1, SLC15A5, SLC16A14, SLC1A7, SLC22A6, SLC22A7, SLC23A1, SLC24A1, SLC25A41, SLC25A42, SLC26A3, SLC27A4, SLC2A8, SLC30A8, SLC35D1, SLC36A3, SLC38A10, SLC38A11, SLC41A1, SLC44A2, SLC44A4, SLC5A11, SLC5A4, SLC6A15, SLC6A16, SLC7A1, SLC7A10, SLC7A9, SLC9A2, SLCO1C1, SLFNL1, SLIT1, SLITRK4, SMAD4, SMAD6, SMARCAL1, SMG8, SMG9, SMO, SMTNL2, SNX20, SOBP, SOCS3, SOHLH1, SOX9, SPARCL1, SPHK1, SPHKAP, SPMAP1, SPN, SPPL2B, SPTAN1, SPTB, SRBD1, SRD5A1, SRPK3, SSH3, SSTR1, ST18, ST3GAL4, ST6GAL2, STAB1, STAC, STARD6, STARD9, STK11, STX11, STYK1, SULF1, SUN1, SUPT6H, SV2B, SVEP1, TAF13, TAS2R38, TAS2R40, TBC1D24, TBL2, TBX22, TBX5, TBXA2R, TCERG1L, TCF7L2, TCHH, TCL1B, TCN1, TDRP, TEAD3, TECPR1, TECRL, TECTA, TEDDM1, TEKTL1, TENM1, TENM2, TENM3, TENM4, TENT5D, TET2, TFAP2D, TG, TGFB2, TGFBR2, TGFBRAP1, TGM1, TGM6, THBS4, THSD4, THSD7B, THUMPD3, TICAM1, TLCD2, TLCD4-RWDD3, TLE4, TLL2, TLR7, TMEM141, TMEM168, TMEM232, TMEM44, TMIGD1, TMPRSS5, TMT1A, TNMD, TNPO2, TNRC6A, TNS1, TOGARAM1, TP53, TPO, TPP1, TPP2, TPR, TRAF7, TRAPPC12, TRHR, TRIM42, TRIM44, TRPC3, TRPC4, TRPC5, TRPM6, TRRAP, TSHZ3, TSPAN17, TSSK4, TTBK1, TTC39A, TTLL5, TTLL9, TTN, TTYH1, TUT7, TXNDC5, U2SURP, UBAP2L, UBE2E3, UBQLN1, UBR4, UFSP2, UGGT1, UGT2A2, UGT3A2, ULK2, UNC13C, UPP2, USP20, USP21, USP28, USP34, USP38, USP42, UTRN, VCAN, VIL1, VN1R5, VPREB1, VPS13B, VPS39, VRK3, VRTN, VSTM2B, VSX2, VWA5B1, VWCE, VWDE, WAC, WAS, WDFY4, WDR35, WDR62, WDR64, WHRN, WNK3, WNT10B, WNT2B, WRNIP1, WSCD2, XAB2, XCR1, XIRP2, XKR4, XPO5, XPOT, YARS1, ZAP70, ZBED4, ZBTB1, ZBTB10, ZBTB6, ZC3HAV1, ZCCHC14, ZDBF2, ZDHHC5, ZDHHC8, ZER1, ZFC3H1, ZFHX3, ZFHX4, ZFP37, ZFP57, ZFP91, ZFTRAF1, ZFX, ZHX2, ZHX3, ZIM2, ZKSCAN5, ZMAT1, ZNF281, ZNF324, ZNF354C, ZNF462, ZNF469, ZNF521, ZNF534, ZNF536, ZNF552, ZNF589, ZNF597, ZNF652, ZNF692, ZNF699, ZNF710, ZNF80, ZNF804B, ZNF831, ZNF865, ZNF879, ZNHIT3, ZPBP2, ZSCAN10, ZSCAN22, ZSWIM8, ZXDB

Column: 41467_2020_17917_MOESM7_ESM.xlsx-4-Unnamed_4
Caption: subclonal alterations in samples with low neoplastic purity (see “Methods”) (Fig. 1, Supplementary Data **4**)  Supplementary Data 4
Genes (1217): AACS, AARS2, ABCA1, ABCA2, ABCA3, ABCC10, ABCC5, ABCC9, ABCD4, ABR, ACAN, ACKR1, ACKR3, ACOT11, ACP2, ACTN1, ACVR1B, ADA, ADAD2, ADAMTS12, ADAMTS19, ADAMTS2, ADAMTS5, ADAMTSL3, ADAMTSL5, ADAT3, ADCYAP1, ADD2, ADGRB1, ADGRB2, ADGRF4, ADGRG7, ADGRL3, ADGRV1, ADI1, ADIG, ADRA2C, AFF3, AFG2B, AGAP2, AGO2, AGTPBP1, AHNAK, AHSA1, AIM2, AJAP1, AKAP11, AKR1D1, ALAS1, ALDH3B2, ALK, ALMS1, ALPK1, ALPK2, AMER1, ANAPC15, ANGPTL4, ANK1, ANKIB1, ANKRD12, ANKRD17, ANKRD28, ANKRD66, ANKS4B, ANO10, ANO9, AP1G1, AP1G2, APBA1, APBB1, APC, APOB, APOBEC3B, APPL2, APRT, ARAP3, ARF5, ARHGAP12, ARHGAP32, ARHGAP4, ARHGAP6, ARHGEF4, ARHGEF40, ARSL, ART4, ARX, ASAH1, ASCL2, ASPM, ASPSCR1, ASTN1, ASXL3, ATF2, ATF7IP, ATM, ATP1A2, ATP1A3, ATP2B2, ATP2B3, ATRNL1, ATRX, ATXN7, AUTS2, AXIN1, B4GALNT4, BACH2, BAG2, BCLAF1, BDP1, BEAN1, BEND2, BEND4, BIRC6, BIVM-ERCC5, BLTP2, BNC2, BNIP2, BOD1L1, BOD1L2, BPIFA2, BPIFB2, BPTF, BRD3, BRF2, BRINP3, BRME1, BSN, BTK, BTRC, C10orf120, C16orf78, C1orf174, C1orf74, C20orf96, C4orf54, C6orf118, C6orf132, C6orf15, CACNA1A, CACNA1B, CACNA1E, CACNA1S, CACNG1, CACNG2, CACNG5, CACTIN, CADPS2, CALR, CAPN12, CAPN14, CAPZB, CARD11, CARMIL1, CASP4, CASS4, CASZ1, CATSPER1, CAV1, CBLN4, CBX2, CCDC13, CCDC159, CCDC166, CCDC180, CCDC33, CCDC34, CCDC57, CCDC87, CCK, CCKBR, CCNE1, CCT8L2, CD109, CD164L2, CD1E, CD2BP2, CD68, CD72, CDC42BPA, CDH20, CDH3, CDH6, CDH9, CDHR1, CDKN2A, CDKN2B, CDSN, CEACAM8, CEL, CELF2, CELSR2, CEP131, CEP164, CEP170B, CEP350, CEP72, CERS6, CFAP107, CFAP46, CFAP91, CFP, CGREF1, CHD4, CHD6, CHERP, CHGB, CHMP1A, CHMP4C, CHRM3, CHRNB2, CHRNB3, CHST14, CHST2, CHST7, CHST8, CHSY3, CIAO1, CIC, CKAP5, CLCA1, CLDN18, CLDN9, CLEC11A, CLPTM1L, CLSTN2, CLUH, CMYA5, CNTN3, CNTN4, CNTN5, CNTROB, COBL, COL12A1, COL17A1, COL18A1, COL22A1, COL4A4, COL5A1, COL6A2, COL9A1, COL9A3, COLQ, COX10, CP, CPA1, CPT1C, CPT2, CRACD, CRELD1, CRISPLD1, CRNKL1, CSK, CSMD1, CSNK1D, CSNK1G2, CTDP1, CTNNA2, CTNNA3, CTNNB1, CTNND1, CUBN, CWC27, CX3CL1, CYFIP2, CYLC1, CYLC2, CYP11B1, CYP46A1, CYP7B1, CYYR1, D2HGDH, DAB1, DACT1, DAZAP2, DBX2, DCAF4L2, DCHS2, DCLK1, DCSTAMP, DDR2, DGAT2, DHCR7, DHDDS, DIAPH1, DIAPH2, DIMT1, DIP2A, DIP2B, DISP3, DLG5, DLGAP2, DLGAP3, DLGAP4, DLL4, DMD, DMPK, DMRT2, DMXL1, DNAAF1, DNAH14, DNAH17, DNAH2, DNAH3, DNAH5, DNAH9, DNAJC5B, DNAJC7, DNASE1L3, DNER, DNMT1, DOCK6, DOCK7, DOCK8, DOK3, DOT1L, DPP3, DRP2, DSCAML1, DUSP1, DUSP16, DUXA, DYNC1H1, DYNC1I2, DYNC2I2, DYSF, E2F6, EBNA1BP2, ECM1, EDRF1, EEFSEC, EFCAB5, EGFLAM, EGFR, EHBP1, EIF2AK1, EIF3B, ELF4, ELOVL2, ELOVL5, EME2, EN2, ENDOV, ENPP5, EOMES, EPAS1, EPB42, EPHA5, EPHB2, EPHB4, ERAS, ERBB4, ERC2, ETNK1, EVC2, EVI2B, EVX1, EYA4, FAAP100, FAM110B, FAM120B, FAM174C, FAM47A, FAM47B, FAM53C, FAN1, FANCM, FAT1, FAT2, FAT3, FAT4, FBXO24, FBXO30, FBXO46, FCGR3B, FCHO1, FCMR, FCN2, FER1L5, FGF16, FGF3, FHOD1, FKBP14, FLNA, FLVCR1, FOXN4, FOXO4, FOXP1, FRK, FRMPD4, FRYL, FSTL4, GAA, GABBR2, GABRA5, GAL3ST2, GALE, GALNT14, GALNT17, GANC, GARIN5B, GCK, GCN1, GDF6, GET4, GFI1, GHR, GLI3, GLI4, GLIPR2, GLIS1, GNAS, GNB1, GNE, GOLGB1, GON4L, GOPC, GORASP2, GPAT4, GPATCH3, GPER1, GPHN, GPLD1, GPR108, GPR137C, GPR149, GPR176, GPR32, GPR37, GPR50, GPR85, GPRIN1, GPRIN3, GPT, GRAMD4, GREB1, GREM1, GREM2, GRIA1, GRID1, GRIN2A, GRIN2D, GRK7, GRM5, GRM8, GSDME, GSPT2, GSTM5, GTF2IRD1, GUCY1A2, HAUS7, HAVCR2, HAX1, HCAR3, HCN4, HEATR5B, HECTD2, HECW1, HECW2, HERC2, HEYL, HHIP, HHLA1, HID1, HIVEP2, HJURP, HLA-DOA, HOXC10, HOXD11, HRC, HS3ST4, HS6ST2, HSD17B10, HSPG2, HTR3D, HTR5A, HTR7, HTT, HUWE1, HYDIN, IFNGR1, IFT122, IFT172, IGFN1, IMPDH1, INF2, INHBA, INPP4B, INPP5A, INPP5J, INTS1, IPO13, IQSEC3, IRAK1, IRF2BP1, ISLR2, ITGA1, ITGA7, ITGAV, ITGB1, ITGB3, ITIH2, ITK, ITPKA, ITPR1, ITPRIPL2, ITSN2, IZUMO1, JADE2, JAK2, JAK3, JAKMIP3, JRKL, KALRN, KCNA3, KCNA5, KCNB1, KCNG1, KCNG3, KCNJ15, KCNJ6, KCNK10, KCNMB1, KCNN1, KCNN4, KCNQ3, KCNQ4, KCNS1, KCNV1, KCP, KCTD8, KDM4B, KEAP1, KERA, KIAA0319, KIAA0586, KIAA1217, KIF1A, KIF1B, KIF20B, KIF26B, KIF2B, KIFC3, KLF4, KLHL1, KLHL22, KMT2A, KMT2B, KMT2D, KMT2E, KPNA5, KRAS, KRI1, KRT38, KSR2, L3MBTL4, LAMA1, LAMB2, LAMB3, LAMC3, LANCL3, LARP1, LARP4, LARS2, LDLRAP1, LETM1, LHFPL7, LHX3, LIMK1, LITAF, LOXHD1, LOXL2, LPO, LRFN1, LRFN5, LRP1B, LRP2, LRRC14B, LRRC24, LRRC4B, LRRC53, LRRC8C, LRRC8D, LRRIQ4, LRTM2, LTBP4, LTBR, LY6G5B, LY86, LYST, LYZ, M6PR, MAB21L1, MACF1, MAD1L1, MAFG, MAGEB18, MAGED1, MAGEE1, MAGEL2, MANSC4, MAP2K2, MAP2K3, MAP3K21, MAP4, MAP4K2, MAP7D2, MAPK4, MARCHF1, MARK1, MARK2, MARS2, MARVELD3, MATN2, MBD6, MC2R, MC3R, MCF2, MCM10, MDH1B, MED12, MED29, MED4, MEF2C, MEIS2, METAP2, MEX3B, MEX3D, MFGE8, MICAL2, MIER2, MIGA2, MINK1, MIXL1, MKI67, MLH3, MMEL1, MMP16, MMP26, MMRN1, MN1, MNAT1, MOGAT3, MOV10L1, MOXD1, MPDZ, MPP4, MROH2A, MROH7, MRPL9, MS4A1, MS4A4A, MTPAP, MTR, MTX1, MUC12, MUC13, MUC16, MUC19, MUC6, MXRA7, MYH3, MYH6, MYH7, MYH8, MYL4, MYLK, MYLK3, MYMK, MYO10, MYO15A, MYO16, MYO1H, MYO3A, MYOF, MYOM3, MYORG, MYT1L, NADSYN1, NAPSA, NAT10, NCAN, NCLN, NDUFAF6, NEUROD6, NEUROG1, NFRKB, NIBAN3, NID1, NID2, NIPSNAP2, NKD2, NLRP8, NMBR, NNMT, NOBOX, NOM1, NOP2, NOS1, NOSIP, NOTCH1, NOTCH4, NOTUM, NPAS2, NPR1, NPY2R, NR0B1, NR2F2, NR6A1, NRF1, NRG1, NRG2, NRXN1, NRXN2, NRXN3, NSDHL, NTM, NTNG1, NTNG2, NUP98, NWD2, NXF3, NXPE1, OBSCN, OGFRL1, OLFM1, OLFM3, OPN3, OPRK1, OPRL1, OR10A2, OR10J1, OR14A2, OR1D5, OR2AJ1, OR2G3, OR2G6, OR4C3, OR4D5, OR4X2, OR52D1, OR56A1, OR5AR1, OR5D16, OR6N1, OR6N2, OR6Y1, OR8I2, OTC, P3H1, PABPC1, PABPC4L, PABPN1L, PACS1, PAM, PANK4, PAPLN, PARD3B, PARP3, PASD1, PATL2, PAX1, PAXIP1, PCARE, PCDHA13, PCDHA9, PCDHB6, PCDHGB3, PCED1A, PCED1B, PCF11, PCLO, PCM1, PCNX2, PCNX3, PCSK4, PDE1B, PDE4A, PDE4B, PDE4DIP, PDE9A, PDGFB, PDGFRA, PDZD2, PDZD4, PER1, PER2, PFAS, PGAP1, PGAP2, PGAP4, PHACTR2, PHB1, PHC1, PHEX, PHF2, PHF21B, PHOSPHO1, PID1, PIEZO2, PIGO, PIK3CA, PIK3CG, PJA1, PLA2G15, PLA2G5, PLCB2, PLD5, PLEC, PLEKHA5, PLEKHA6, PLEKHF1, PLEKHG2, PLK1, PLOD1, PLPPR3, PLSCR4, PLVAP, PLXNB2, PLXNB3, PNLIPRP1, PODXL2, POLG2, POLR3B, POM121L12, POMGNT2, POU3F2, PPARGC1B, PPEF1, PPFIA2, PPFIBP2, PPM1E, PPP1CB, PPP1R26, PPP1R36, PPP1R3C, PPP1R9A, PPP2R1A, PPP2R2D, PPP3R2, PPP4C, PQBP1, PRDM13, PREX1, PRICKLE2, PRKAR1A, PRLR, PRMT5, PROM2, PRPF38B, PRPF6, PRPF8, PRR23A, PRRC2C, PRRT3, PRSS53, PRSS55, PRSS56, PRSS57, PRX, PSKH2, PSMD8, PSME4, PTAR1, PTPRE, PTPRF, PTPRS, PTPRT, PTPRZ1, PTX4, PUM3, PWWP3A, PWWP3B, PXDN, PXDNL, PYHIN1, QRICH2, RAB2A, RAB42, RABL6, RAC1, RAC3, RAG1, RALGAPB, RASGRF1, RASGRP4, RAVER1, RBFOX1, RBM10, RBM33, RBMXL3, RBP1, REC8, REPIN1, RET, RFTN2, RGS20, RGS7, RGS7BP, RHAG, RHBDL2, RHOA, RIMBP2, RIMS1, RNF222, RNF43, RNPEPL1, ROBO2, ROCK2, ROR2, RORA, RP1L1, RPS6KB2, RSF1, RTL5, RTN1, RUNDC3A, RYR1, RYR2, RYR3, S100A16, SALL3, SAMD7, SBNO1, SCAF8, SCARF1, SCN10A, SCN11A, SCN1A, SCN3A, SCN5A, SCN8A, SCNN1A, SCP2, SCRN2, SCRT2, SCTR, SDK1, SEC14L5, SEMA4B, SEMA4C, SEMA6A, SEMA6B, SEMA6C, SEMA7A, SEPTIN5, SERINC4, SERPINE1, SERPING1, SETD2, SF3B1, SFTPC, SH2D3A, SH2D5, SH3RF1, SHANK3, SHOC1, SI, SIGLEC1, SIGLEC6, SIM1, SKOR2, SLAMF6, SLC12A2, SLC15A1, SLC15A5, SLC16A14, SLC1A7, SLC22A6, SLC22A7, SLC23A1, SLC24A1, SLC25A41, SLC25A42, SLC26A3, SLC27A4, SLC2A8, SLC30A8, SLC35D1, SLC36A3, SLC38A10, SLC38A11, SLC41A1, SLC44A2, SLC44A4, SLC5A11, SLC5A4, SLC6A15, SLC6A16, SLC7A1, SLC7A10, SLC7A9, SLC9A2, SLCO1C1, SLFNL1, SLIT1, SLITRK4, SMAD4, SMAD6, SMARCAL1, SMG8, SMG9, SMO, SMTNL2, SNX20, SOBP, SOCS3, SOHLH1, SOX9, SPARCL1, SPHK1, SPHKAP, SPN, SPPL2B, SPTAN1, SPTB, SRBD1, SRD5A1, SRPK3, SSH3, SSTR1, ST18, ST3GAL4, ST6GAL2, STAB1, STAC, STARD6, STARD9, STK11, STX11, STYK1, STYXL2, SULF1, SUN1, SUPT6H, SV2B, SVEP1, TAF13, TAS2R38, TAS2R40, TBC1D24, TBL2, TBX22, TBX5, TBXA2R, TCERG1L, TCF7L2, TCHH, TCL1B, TCN1, TDRP, TEAD3, TECPR1, TECRL, TECTA, TEDDM1, TEKTL1, TENM1, TENM2, TENM3, TENM4, TENT5D, TET2, TFAP2D, TG, TGFB2, TGFBR2, TGFBRAP1, TGM1, TGM6, THBS4, THSD4, THSD7B, THUMPD3, TICAM1, TLCD2, TLCD4-RWDD3, TLE4, TLL2, TLR7, TMEM141, TMEM168, TMEM232, TMEM44, TMIGD1, TMPRSS5, TMT1A, TNMD, TNPO2, TNRC6A, TNS1, TOGARAM1, TP53, TPO, TPP1, TPP2, TPR, TRAF7, TRAPPC12, TRHR, TRIM42, TRIM44, TRPC3, TRPC4, TRPC5, TRPM6, TRRAP, TSHZ3, TSPAN17, TSSK4, TTBK1, TTC39A, TTLL5, TTLL9, TTN, TTYH1, TUT7, TXNDC5, U2SURP, UBAP2L, UBE2E3, UBQLN1, UBR4, UFSP2, UGGT1, UGT2A2, UGT3A2, ULK2, UNC13C, UPP2, USP20, USP21, USP28, USP34, USP38, USP42, UTRN, VCAN, VIL1, VN1R5, VPREB1, VPS13B, VPS39, VRK3, VRTN, VSTM2B, VSX2, VWA5B1, VWCE, VWDE, WAC, WAS, WDFY4, WDR35, WDR62, WDR64, WHRN, WNK3, WNT10B, WNT2B, WRNIP1, WSCD2, XAB2, XCR1, XIRP2, XKR4, XPO5, XPOT, YARS1, ZAP70, ZBED4, ZBTB1, ZBTB10, ZBTB6, ZC3HAV1, ZCCHC14, ZDBF2, ZDHHC5, ZDHHC8, ZER1, ZFC3H1, ZFHX3, ZFHX4, ZFP37, ZFP57, ZFP91, ZFTRAF1, ZFX, ZHX2, ZHX3, ZIM2, ZKSCAN5, ZMAT1, ZNF281, ZNF324, ZNF354C, ZNF462, ZNF469, ZNF521, ZNF534, ZNF536, ZNF552, ZNF589, ZNF597, ZNF652, ZNF692, ZNF699, ZNF710, ZNF80, ZNF804B, ZNF831, ZNF865, ZNF879, ZPBP2, ZSCAN10, ZSCAN22, ZSWIM8, ZXDB
